Paper: PMC11750583
Source: Rummagene, which extracts columns of genes from supplementary tables. Genes are given as human symbols even where the study used another organism, and not in the table's order.

Column: mmc1.pdf-2-Unnamed_0
Genes (7): BRCA2, COL7A1, FANCM, RAD51C, RECQL, RECQL4, TMEM127

Column: mmc1.pdf-2-0_2
Genes (11): BAP1, BRCA1, BRIP1, FAH, GJB2, MET, PMS2, RET, SDHA, SDHB, SDHD

Column: mmc1.pdf-4-cAMPNBN_pathwaPyOLE_interactionRAD51D_PALB2
Genes (7): BRCA1, DDB2, EP300, MLH1, MSH2, NBN, PMS2

Column: mmc1.pdf-4-adheTsiSonC2_FocBRCA1_TaPl_53
Genes (7): FGFR3, FLCN, KDM1A, KRAS, MET, TP53, TSC2

Column: mmc1.pdf-7-Unnamed_5
Genes (6): ATM, BRCA1, EP300, FGFR3, FLCN, MPL

Column: mmc1.pdf-8-Unnamed_0
Genes (28): CCND1, CDK12, CENPE, CKAP5, CLIP1, DVL1, DYNC1H1, DYRK1A, EDNRA, EIF2AK3, FANCD2, KRAS, LAMC3, NBEA, NRAS, PAK2, PSMC5, PSMD1, RAD9B, RB1, RBL2, RELN, TLR2, TNC, TNKS, TP53, TP63, YES1

Column: mmc1.pdf-8-PI3K_Akt_mTOR
Genes (9): ATM, BLM, BRCA1, BUB1B, CHEK2, EP300, PRF1, TP53, TSHR

Column: mmc1.pdf-11-Unnamed_0
Genes (16): ABCB11, ATM, BLM, BRCA2, BUB1B, DIS3L2, ERCC1, FAH, KDM1A, KDM5C, KIF18A, KRAS, MUTYH, NBN, USP45, XPC

Column: mmc1.pdf-13-Unnamed_0
Genes (25): ABCB11, ATM, ATR, BLM, BRCA2, BUB1B, CHEK2, DDB2, DIS3L2, ERCC1, ERCC2, FAH, FANCI, KDM1A, KDM5C, KIF18A, KRAS, MPL, MUTYH, NBN, PMS1, PRF1, TSHR, USP45, XPC

Column: mmc2.xlsx-ST1A_Candidate_pred_genes-Unnamed_3
Genes (157): ABCB11, ALK, APC, ARID1A, ATM, ATR, AXIN2, BAP1, BLM, BMPR1A, BRAF, BRCA1, BRCA2, BRIP1, BUB1B, CBL, CDC73, CDH1, CDK4, CDKN1B, CDKN1C, CDKN2A, CEBPA, CHEK2, COL7A1, CTR9, CYLD, DDB2, DICER1, DIS3, DIS3L2, DKC1, DOCK8, DROSHA, EGFR, ELANE, EP300, EPCAM, ERCC1, ERCC2, ERCC3, ERCC4, ERCC5, ETV6, EXT1, EXT2, FAH, FANCA, FANCC, FANCD2, FANCE, FANCF, FANCG, FANCI, FANCL, FANCM, FAS, FH, FLCN, GATA2, GBA1, GJB2, GPC3, HFE, HMBS, HNF1A, HRAS, ITK, JMJD1C, KDM1A, KIF18A, KIT, KRAS, LMO1, MAP2K1, MAP2K2, MAX, MEN1, MET, MITF, MLH1, MPL, MSH2, MSH6, MTAP, MUTYH, NBN, NF1, NF2, NHP2, NOP10, NRAS, NTHL1, PALB2, PAX5, PDGFRA, PHOX2B, PMS1, PMS2, POLD1, POLE, POLH, POT1, PRDM9, PRF1, PRKAR1A, PRSS1, PTCH1, PTEN, PTPN11, RAD51C, RAD51D, RAF1, RB1, RECQL, RECQL4, RET, RHBDF2, RUNX1, SBDS, SDHA, SDHAF2, SDHB, SDHC, SDHD, SERPINA1, SETBP1, SH2B3, SH2D1A, SHOC2, SLC25A13, SMAD4, SMARCA4, SMARCB1, SMARCE1, SOS1, SPRTN, SRY, STAT3, STK11, SUFU, TERT, TGFBR1, TMEM127, TP53, TRIM37, TSC1, TSC2, TSHR, UROD, USP45, VHL, WAS, WRN, WT1, XPA, XPC

Column: mmc2.xlsx-ST1B_MMgenes_germline_studies-ST1B_List_of_genes_associated_with_MM_reported_to_carry_germline_variants_common_or_rare_curated_from_various_MM_germline_studies; mmc2.xlsx-ST1B_MMgenes_germline_studies-Unnamed_3
Genes (199): ABCC11, ABCF2, ABL2, ABTB2, ACTRT3, ADAT3, ADGRA3, AHI1, AMPD3, ANO10, AQP6, ARHGAP40, ARHGEF19, ARID1A, ATG5, ATL3, ATP11A, ATP1B2, ATP2B2, B4GALT1, BBS2, BIRC6, BPGM, BRD3, BTBD2, CARF, CATSPER3, CBX7, CCDC71L, CCHCR1, CCND1, CDC42SE1, CDCA7L, CDH19, CDKN2A, CDSN, CEMIP, CENPO, CEP120, CEP20, CHD3, CHPF2, CLCA4, CLCF1, CLSPN, CNGA1, CNOT10, COL19A1, COL5A2, CORIN, CRYL1, CSGALNACT2, CYRIA, DAAM1, DAB2IP, DARS2, DCHS1, DCST1, DDX59, DHX16, DIS3, DLGAP4, DNAH11, DNAH2, DNLZ, DNMT3A, DPYD, DSP, DTNB, EIF2B3, ELL2, ELOVL2, EP300, EPOR, EXOC3L4, FBRS, FCSK, FGFBP1, FGFBP2, FGG, FLNC, FOXO1, FRY, GALNT10, GHSR, GRM4, HERC1, HHIPL1, HMGCLL1, HOXC8, HSPB1, IARS1, IFT74, IL11RA, IL17REL, IL3RA, INTS5, ITPRIP, JARID2, KDM1A, KIF18A, KIF1B, KLF2, KLHDC3, KLHL18, KMT2A, KRI1, LHPP, LONP2, LRP1B, LRRC34, MFAP5, MGAT5B, MLLT11, MORN4, MTAP, MUC17, MYC, MYH14, MYH7, MYNN, MYO19, MYO1G, MYRF, NADSYN1, NBAS, NEURL1, NKX3-2, OIT3, PCDHGC5, PDCD11, PDE1A, PHACTR4, POP5, POT1, PPP2R1B, PRDM1, PREX1, PROM1, PRR14, PSORS1C1, PTPRG, RAPGEF4, RESP18, RFWD3, RNF40, RSPRY1, S100A11, SAMHD1, SCN4A, SEC14L1, SEC14L4, SEMA3F, SEMA3G, SEMA5A, SHPK, SLC12A7, SLC22A6, SLC2A4, SLC30A5, SLC50A1, SLC6A19, SLC8A3, SMARCD3, SNX25, SOHLH2, SP3, SRCAP, STARD10, SYNJ1, TAB1, TAPT1, TCAIM, TCF19, TCTN1, TGIF2, THRB, TLE1, TLN1, TMPRSS15, TNFRSF11B, TNFRSF13B, TOM1, TPP2, TRIM71, TSNAX, U2AF1L4, UFC1, UGDH, ULK4, USP28, USP45, WAC, WFS1, WNK3, WNT7A, ZFAT, ZGPAT, ZNF236

Column: mmc2.xlsx-ST1C_MMgenes_somatic_studies-ST1C_List_of_genes_associated_with_MM_reported_to_carry_somatic_variants_curated_from_various_MM_studies; mmc2.xlsx-ST1C_MMgenes_somatic_studies-Unnamed_3
Genes (140): ABCF1, ACTG1, AICDA, ANP32E, APOBEC3A, APOBEC3B, APOBEC4, ARID1A, ARID2, ATM, ATR, ATRX, BCL6, BCL7A, BCL9, BCR, BHLHE41, BIRC2, BIRC3, BMP6, BRAF, BTG1, C8orf34, CARD11, CCND1, CCND2, CCND3, CCNE1, CD27, CD40, CDK2, CDK4, CDK6, CDKN1A, CDKN1B, CDKN2C, CHEK1, CHEK2, CHUK, CKS1B, CREBBP, CYLD, DNMT3A, DTX1, DUSP2, E2F1, EBPL, EGR1, FAF1, FGFR3, FOXO3, FOXP3, FUBP1, H1-3, H1-4, H1-5, H2BC12, HGF, HUWE1, IDH1, IDH2, IFT54, IGH, IGK, IGL, IGLL5, IKBKB, IL6, IRF1, IRF4, KDM5C, KDM6A, KLHL6, KMT2B, KMT2C, KRAS, LCE1D, LTB, LTBR, MAF, MAFB, MAML2, MAN2C1, MAP2K1, MAP3K14, MAPK1, MAX, MCL1, MYC, MYD88, NCOR1, NF1, NFKB1, NFKB2, NFKBIA, NRAS, NSD2, PABPC1, PAX5, PDZK1, PIK3CA, PIM1, POT1, PRDM1, PRKD2, PTPN11, RASA2, RB1, RCBTB2, RELA, RFTN1, RIPK1, RNASEH2B, RPL10, RPL5, RPRD1B, RPS3A, SAMHD1, SETD2, SF3B1, SP140, TCL1A, TENT5C, TET2, TGDS, TLR1, TLR2, TLR4, TLR5, TLR6, TNF, TP53, TRAF2, TRAF3, UBR5, WWOX, XBP1, ZFHX4, ZFP36L1, ZNF292

Column: mmc2.xlsx-ST1D_Germline_35_risk_loci-Unnamed_4
Genes (25): ATG5, BRCA2, CBX7, CCDC71L, CCND1, CEP120, CPEB4, DAPK1, ELL2, IRF4, JARID2, KLF2, MXI1, NFIC, POT1, PREX1, RFWD3, SAMSN1, SOHLH2, SP3, STN1, TNFRSF13B, TOM1, ULK4, WAC

Column: mmc2.xlsx-ST1D_Germline_35_risk_loci-Unnamed_5
Genes (25): ABCF2, BRCA2, CBX7, CCND1, CDCA7L, CEP120, CPEB4, DAPK1, ELL2, FBRS, IRF4, JARID2, KLF2, MXI1, MYC, NFIC, PRDM1, PREX1, RFWD3, SAMSN1, SP3, STN1, TNFRSF13B, TOM1, WAC

Column: mmc3.xlsx-ST2A_Summary_vars_CPGs_MMgenes-Unnamed_1
Genes (71): ABCB11, ALK, AMPD3, ANO10, ATM, ATR, BAP1, BLM, BRCA1, BRCA2, BRIP1, BUB1B, CHEK2, COL7A1, DARS2, DDB2, DIS3, DIS3L2, DNAH11, DOCK8, DSP, EP300, ERCC1, ERCC2, FAH, FANCA, FANCG, FANCI, FANCL, FANCM, FGFR3, FLCN, FLNC, GBA1, GJB2, HNF1A, IFT54, KDM1A, KDM5C, KIF18A, KRAS, MET, MLH1, MPL, MSH2, MUTYH, MYH7, NBN, PALB2, PMS1, PMS2, POLE, POT1, PRF1, PROM1, PRSS1, RAD51D, RECQL4, SAMHD1, SBDS, SERPINA1, SLC6A19, SPRTN, TGDS, TP53, TRIM37, TSC2, TSHR, USP45, WFS1, XPC

Column: mmc3.xlsx-ST2B_Vars_in_CPGSs_MMRF-Unnamed_3
Genes (54): ABCB11, ALK, ATM, ATR, BAP1, BLM, BRCA1, BRCA2, BRIP1, BUB1B, CHEK2, COL7A1, DDB2, DIS3, DIS3L2, DOCK8, EP300, ERCC1, ERCC2, FAH, FANCA, FANCG, FANCI, FANCL, FANCM, FLCN, GBA1, GJB2, HNF1A, KDM1A, KIF18A, KRAS, MLH1, MPL, MSH2, MUTYH, NBN, PALB2, PMS1, PMS2, POLE, PRF1, PRSS1, RAD51D, RECQL4, SBDS, SERPINA1, SPRTN, TP53, TRIM37, TSC2, TSHR, USP45, XPC

Column: mmc3.xlsx-ST2C_Vars_in_CPGs_MMgenes_MMRF-Unnamed_3
Genes (66): ABCB11, ALK, AMPD3, ANO10, ATM, ATR, BAP1, BLM, BRCA1, BRCA2, BRIP1, BUB1B, CHEK2, COL7A1, DDB2, DIS3, DIS3L2, DNAH11, DOCK8, EP300, ERCC1, ERCC2, FAH, FANCA, FANCG, FANCI, FANCL, FANCM, FGFR3, FLCN, GBA1, GJB2, HNF1A, IFT54, KDM1A, KDM5C, KIF18A, KRAS, MLH1, MPL, MSH2, MUTYH, MYH7, NBN, PALB2, PMS1, PMS2, POLE, PRF1, PROM1, PRSS1, RAD51D, RECQL4, SAMHD1, SBDS, SERPINA1, SLC6A19, SPRTN, TGDS, TP53, TRIM37, TSC2, TSHR, USP45, WFS1, XPC

Column: mmc3.xlsx-ST2D_Vars_in_all_genes_MMRF-Unnamed_3
Genes (518): AAAS, AASS, ABCA4, ABCB11, ABCC2, ABCC6, ABCC8, ABHD14A-ACY1, ACADM, ACADS, ACADSB, ACADVL, ACE, ACE2, ACP4, ACP5, ADAMTS2, ADGRV1, ADSL, AGA, AGPAT2, AHSG, AIPL1, AIRE, ALDH3A2, ALDH5A1, ALDH7A1, ALDOB, ALG1, ALG3, ALK, ALOX15B, ALOXE3, ALPP, AMACR, AMPD3, AMT, ANO10, ANO5, ANOS1, ANTXR2, AOC1, AP4B1, APOE, APTX, ARAP3, ARSA, ARSB, ARV1, ASL, ASPM, ATAD3A, ATF6, ATM, ATP7B, ATR, AURKC, BAP1, BBS1, BBS10, BBS7, BCHE, BCKDHA, BLM, BRAT1, BRCA1, BRCA2, BRF1, BRIP1, BTD, BUB1B, C1QC, C1R, C2CD3, C3, C5, C7, C8A, CA4, CANT1, CAPN3, CASP1, CC2D2A, CCDC39, CCDC40, CCN6, CCNO, CD180, CD1A, CD247, CDK12, CEP135, CEP290, CEP55, CETP, CFH, CFI, CFTR, CHEK2, CHKB, CHRNA4, CHRNE, CKAP2L, CLCN1, CLCN2, CLDN14, CLN6, CLPB, CNGA3, CNTN5, COL12A1, COL18A1, COL1A2, COL2A1, COL4A4, COL6A2, COL7A1, COLQ, COQ8A, CPLANE1, CPT2, CRB1, CSTA, CTC1, CTDSPL, CTSA, CTSC, CTSF, CUBN, CYB5R3, CYP17A1, CYP1A2, CYP1B1, CYP27A1, CYP2C9, CYP2D6, CYP4F22, CYP7B1, DCC, DCTN6, DDB2, DDC, DDHD2, DEPDC5, DHCR7, DIS3, DIS3L2, DNAAF4, DNAH1, DNAH11, DNAH5, DNAI1, DNAJC21, DOCK6, DOCK8, DPAGT1, DPYS, DSG4, DUOX2, DYM, DYSF, ECEL1, ECHS1, ELN, ENO3, EP300, EPHA5, EPHB2, ERCC1, ERCC2, ERCC6L2, ERCC8, ESR2, ETHE1, EVC2, EXOSC3, EXTL3, EYS, F11, F7, FA2H, FABP6, FAH, FANCA, FANCG, FANCI, FANCL, FANCM, FBLN5, FBXL4, FCGRT, FCN2, FGF8, FGFR3, FIG4, FKTN, FLCN, FLG, FLNB, FLVCR2, FSCN1, FTCD, FYCO1, GALC, GALNT3, GALT, GBA1, GBE1, GCDH, GCK, GDAP1, GDAP2, GDF6, GJB2, GJB4, GLB1, GLDC, GMPPB, GNE, GNLY, GNPTAB, GRHPR, GRM2, GRXCR1, GSTK1, GUCY1A1, GYS2, GZMB, H2AC11, H6PD, HAX1, HBB, HBG1, HECW1, HESX1, HEXB, HGD, HIKESHI, HMGCL, HMGCS2, HNF1A, HOGA1, HPD, HPS1, HPSE2, HSD17B3, HSD17B4, HSPA9, IDUA, IFNL3, IFT140, IFT172, IFT38, IFT54, IGHMBP2, IL11, IL17A, IMPG2, INPP5E, INVS, IRF6, ITGAV, ITGAX, ITLN1, ITSN2, IVD, JAGN1, KARS1, KCNQ1, KDM1A, KDM5B, KDM5C, KIF18A, KIFBP, KRAS, KYNU, LAMA1, LAMA2, LARS2, LCAT, LDLR, LHX4, LIG4, LILRA2, LPAR6, LTBP4, MC2R, MC4R, MCCC1, MCCC2, MCPH1, MEFV, METTL23, MFRP, MGAM, MLH1, MMAA, MME, MMP3, MMUT, MPDZ, MPI, MPL, MRE11, MRPL44, MRPS34, MSH2, MTFMT, MUTYH, MYBPC3, MYH2, MYH7, MYL2, MYO15A, MYO5B, MYO7A, NAGLU, NAIP, NAXD, NBN, NDUFS4, NEB, NECTIN1, NEU1, NGLY1, NLRP14, NLRP7, NOTCH3, NOTUM, NPC1, NPHP3, NPHS1, NPPA, NR1H3, NR2E3, OAS1, OBSL1, OCA2, ORC1, OTOA, OTOF, OTUD6B, P3H2, PAH, PALB2, PANK2, PARP2, PASK, PAX4, PCCB, PCDH15, PCSK9, PDE6B, PEPD, PEX12, PEX26, PEX6, PEX7, PHYH, PIK3C3, PINK1, PJVK, PKHD1, PLA2G6, PLCZ1, PLEC, PLEK, PLOD2, PMM2, PMPCB, PMS1, PMS2, PNP, POLE, POLG, POMGNT1, POMT1, POMT2, POU6F1, PRF1, PRICKLE2, PRKAG3, PROM1, PROP1, PRPH2, PRSS1, PRUNE1, PTS, RAB23, RAB3GAP1, RAD50, RAD51, RAD51D, RAG1, RARS2, RAX2, RBP2, RDH12, RDH5, RECQL4, REPS1, RHCG, RHO, RIGI, RNF31, RP1, RPGRIP1, RSPH1, RSPO4, RXRG, RYR1, SACS, SALL1, SAMHD1, SBDS, SCN5A, SCNN1B, SCO1, SEC23B, SELENON, SERPINA1, SETX, SEZ6L, SGCA, SGCG, SGSH, SH3TC2, SIRPG, SIX5, SLA, SLC12A3, SLC13A5, SLC17A5, SLC19A3, SLC22A12, SLC22A5, SLC25A32, SLC26A1, SLC26A4, SLC2A9, SLC34A3, SLC45A2, SLC46A1, SLC52A2, SLC52A3, SLC6A19, SLC7A9, SMPD1, SPEF1, SPG7, SPRTN, SRD5A2, SRPK1, STAR, STRA6, STRADA, SVIL, TACR3, TBC1D24, TBX19, TCIRG1, TCTN3, TECPR2, TFG, TG, TGDS, TGIF1, TGM1, TH, TK2, TKT, TLL1, TMEM216, TNC, TNFAIP6, TNFSF15, TNNI3, TNXB, TONSL, TP53, TP53BP1, TPH2, TPI1, TPM1, TRAPPC11, TRAPPC4, TREX1, TRIM32, TRIM37, TRNT1, TSC2, TSHR, TTLL5, TTN, TUBGCP4, TUBGCP6, TYR, TYRP1, UGT1A1, UGT1A3, UQCRC2, USH2A, USP45, VARS2, VMA12, VPS13A, VSX1, VWF, WDR19, WDR35, WDR62, WFS1, XPC, XRCC4, ZHX2, ZMYND10, ZNF423, ZNF473

Column: mmc3.xlsx-ST2E_Vars_in_CPGs_Family-Unnamed_5
Genes (12): ATM, BRCA2, CHEK2, FANCA, GJB2, KDM1A, MET, PMS2, POLE, POT1, PRF1, TP53

Column: mmc3.xlsx-ST2F_Vars_in_CPG_MMgenes_Family-Unnamed_5
Genes (16): ATM, BRCA2, CHEK2, DARS2, DSP, FANCA, FLNC, GJB2, KDM1A, MET, PMS2, POLE, POT1, PRF1, TP53, WFS1

Column: mmc3.xlsx-ST2G_Vars_in_all_genes_Family-Unnamed_5
Genes (91): ABCC2, ABCC6, ACP3, ACTN2, ADAMTSL4, ADSS1, AGXT, ALDH7A1, ALOX12B, ALOX15, ALOX15B, APBB1, APOC2, ATM, ATP8B1, AZU1, B3GALNT2, BRCA2, BTD, CBS, CFTR, CHEK2, CHST6, CLEC4D, COL5A1, CYP21A2, DARS2, DNAH5, DSP, F11, F7, FANCA, FCGRT, FGA, FLNC, GJB2, GRM6, GZMB, HGSNAT, HMGCS2, HPGD, IL12RB1, KCNJ18, KCNJ2, KDM1A, LCAT, LDLR, LRSAM1, MASP2, MET, MTO1, MYBPC3, MYO1C, NDUFS1, OSGEP, P3H2, PAH, PCDH12, PEX6, PIGN, PKHD1, PMS2, POLE, POLG, POT1, PRF1, PRKN, PYROXD1, QPCT, RAG1, RSPH1, SECISBP2, SGCG, SGSH, SLC12A3, SLC26A4, SLC34A3, SMPD1, SNIP1, SRD5A2, SURF1, TP53, TP63, TPO, TYROBP, USH1C, USH2A, VAC14, WDR19, WFS1, ZFYVE26

Column: mmc3.xlsx-S2H_Vars_clinic_WES_Family-Unnamed_5
Genes (26): ANKRD26, ATM, BLM, BRCA2, CDH1, CEBPA, CHEK2, FH, GATA2, HFE, JAK2, MITF, MLH1, MSH2, MSH6, MUTYH, PALB2, PMS2, POLE, RTEL1, RUNX1, SAMD9, SDHA, SRP72, STK11, TP53

Column: mmc4.xlsx-ST3A_BurdenTest_Fam_vs_gnomAD-ST3A_Results_from_burden_tests_of_P_LP_variants_in_the_familial_dataset_compared_to_gnomAD_non-cancer_cohort
Genes (12): ABCC6, ATM, BRCA2, CHEK2, FANCA, GJB2, KDM1A, PKHD1, PMS2, POT1, PRF1, TP53

Column: mmc4.xlsx-ST3B_BurdenTest_MMRF_vs_gnomAD-ST3B_Results_from_burden_tests_of_P_LP_variants_in_the_MMRF_dataset_compared_to_gnomAD_non-cancer_cohort
Genes (42): ABCB11, ABCC6, ATM, ATR, BAP1, BLM, BRCA1, BRCA2, BUB1B, CHEK2, CYP1B1, DIS3, DOCK8, ERCC2, FAH, FANCM, FGFR3, FLCN, GALNT3, GJB2, KDM1A, LIG4, MLH1, MPL, MRE11, MSH2, MUTYH, NBN, PALB2, PKHD1, PMS2, PRF1, PRSS1, RAD50, RAD51D, RECQL4, SERPINA1, TP53, TSC2, TSHR, USP45, XPC

Column: mmc4.xlsx-ST3C_BurdenTest_MM_vs_TCGA-ST3C_Results_from_burden_tests_of_P_LP_variants_in_MM_compared_to_other_cancer_types_from_The_Cancer_Genome_Atlas_TCGA
Genes (66): APC, AR, ATM, ATR, BAP1, BLM, BRCA1, BRCA2, BRIP1, BTD, BUB1B, CDKN2A, CFTR, CHEK2, COL7A1, DNAH5, EXT2, FAH, FANCM, FH, GALNT3, GJB2, HFE, LCAT, MAX, MET, MLH1, MSH2, MSH6, MUTYH, NBN, NF1, PAH, PALB2, PEX6, PKHD1, PMS2, POLE, POLG, POT1, PRDM9, PRF1, PTEN, PTPN11, RAD50, RAD51C, RAD51D, RAG1, RECQL, RECQL4, RET, SDHA, SDHB, SDHD, SGSH, SLC12A3, SLC26A4, SMPD1, SRD5A2, TMEM127, TP53, TSC2, UROD, VHL, WRN, XPC

Column: mmc4.xlsx-ST3E_Overlapping_vars_MM_TCGA-Unnamed_4
Genes (17): ALK, ATR, BLM, BRCA2, BUB1B, CHEK2, COL7A1, DOCK8, ERCC2, FAH, FANCG, MPL, POT1, PRF1, RECQL4, TSC2, TSHR

Column: mmc6.xlsx-ST6B_Trans_germ_som-Unnamed_5
Genes (48): ABCB11, ALK, AMPD3, ANO10, ATM, ATR, BAP1, BLM, BRCA1, BRCA2, BUB1B, CHEK2, DDB2, DIS3, DNAH11, EP300, ERCC1, ERCC2, FAH, FANCG, FANCI, FGFR3, FLCN, GJB2, KDM1A, KIF18A, KRAS, MLH1, MPL, MSH2, MUTYH, MYH7, NBN, POLE, PRF1, PRSS1, RAD51D, SAMHD1, SBDS, SERPINA1, SLC6A19, TP53, TRIM37, TSC2, TSHR, USP45, WFS1, XPC

Column: mmc6.xlsx-ST6B_Trans_germ_som-Unnamed_9
Genes (108): ABL1, ACTB, ADCY2, AKT1, ATM, ATP13A4, ATP1B4, ATP2B3, BRAF, CATSPERG, CCNA1, CCND1, CDK12, CKAP5, CLTC, CNTF, COL2A1, COPG1, CPAP, CPB2, CREBBP, CYFIP2, DMC1, DNAH8, DVL1, E2F1, EDNRA, EED, EME2, EML4, EP400, ETS2, EYA4, FANCD2, FBLL1, FNIP2, FOXK2, FYN, GATAD2A, GJA10, GLI3, GNAI2, GPI, GRIN2B, GTF2A1, HK1, HLA-A, HLA-DPB1, HOMER3, HUWE1, ITPR2, JAK3, KDM4B, KRAS, LCK, LRP6, MAPK8, MAX, MSX2, NBEA, NR4A1, NRAS, PAK2, PHLPP1, PIAS1, PIN1, PLCB3, POLD1, PSMC5, PSMD1, PTPN6, RAD17, RAD9B, RANBP2, RB1, RBBP7, REV1, REV3L, RFC1, RNGTT, RPS20, RPS6KB2, RYR2, SEC24B, SEM1, SENP2, SERPINC1, SGK1, SLCO4C1, SMARCA5, SND1, STAT3, SUZ12, SYNE1, SYVN1, TCEA1, TIMELESS, TLE6, TLN1, TLR2, TNKS, TOP3A, TOPBP1, TP53, UVSSA, WNT7B, YES1, ZFP36L1

Column: mmc7.xlsx-ST9A_MMRF_gCNV_CPG_otherMMgenes-Unnamed_19; mmc7.xlsx-ST9B_MMRF_gCNV_allGenes-Unnamed_19
Genes (61): APC, ATM, ATRX, B4GALT1, BCL9, BIRC6, BPGM, BRAF, BRD3, CARD11, CCNE1, CD40, CDH19, CDK4, CHEK1, CHEK2, CKS1B, COL5A2, DAAM1, DARS2, DICER1, DIS3L2, DOCK8, ERCC2, GBA1, HGF, HMBS, HNF1A, HRAS, IGLL5, IL17REL, INTS5, KDM6A, KIF18A, KMT2A, LCE1D, LRP1B, MAX, MCL1, MYH7, NHP2, PDZK1, POLE, PPP2R1B, PREX1, RECQL4, RPL10, S100A11, SBDS, SDHA, SDHD, SEC14L4, SLC6A19, SP140, STK11, SYNJ1, TCTN1, THRB, TSC2, TSHR, ULK4

Column: mmc7.xlsx-ST9A_MMRF_gCNV_CPG_otherMMgenes-Unnamed_22
Genes (8): ATM, DICER1, KMT2A, LRP1B, NCOA1, PKD1, SDHD, SRC

Column: mmc7.xlsx-ST9B_MMRF_gCNV_allGenes-Unnamed_17
Genes (632): A2ML1, AADAC, ABCA4, ABCC1, ABLIM2, ACAD11, ACADVL, ACP3, ACSL1, ACSM2B, ACSM5, ACTG2, ACTR6, ACVR1C, ADAMTS17, ADGRD1, ADGRE5, ADGRF5, AFG1L, AGER, AJAP1, AKAP14, AKR1B10, AKR1C1, AKR1C2, AKR7A3, ALG10, ANKRD16, ANKRD30A, ANKRD30B, ANKRD54, ANKRD55, ANO5, ANO7, ANOS1, ANXA1, ANXA2, AOC1, APBA1, APOBEC3F, APOD, APOL4, APOOL, AR, ARFGAP1, ARHGAP4, ARHGEF26, ARHGEF5, ARL15, ARMC10, ARPC5, ARRB1, ASAP1, ASB3, ASMTL, ASRGL1, ATAD3A, ATG4C, ATL2, ATP11C, ATP12A, ATP9B, ATRX, ATXN10, B4GALT7, BBOF1, BCAT1, BCO1, BCO2, BDH1, BEST4, BHMT2, BRD3, BRF1, BTN1A1, BTNL8, BTNL9, BTRC, C11orf86, C14orf93, C2orf15, C2orf80, C4orf46, C8orf33, C9orf57, CA1, CACNA1B, CACNA1C, CACNA1S, CALCR, CALY, CAPN2, CAPN8, CARD11, CASP6, CCDC74B, CCDC90B, CCDC91, CCNE1, CCNI, CD163L1, CD177, CDC25A, CDC37, CDC42SE2, CDCA8, CDH19, CDH8, CDK4, CELA3B, CEP152, CEP95, CETN1, CFAP20DC, CFAP46, CFAP70, CFHR5, CFLAR, CGNL1, CHAF1B, CHEK2, CHL1, CHST15, CIB3, CLASP1, CLEC12B, CLEC3A, CLGN, CLIP1, CMC1, CNTN5, CNTN6, CNTNAP3, CNTRL, COL14A1, COL28A1, COL6A5, COQ5, COX10, COX4I2, COX6B1, CPA3, CPA6, CPE, CPLANE1, CPS1, CPT1C, CR1, CRBN, CREB3L1, CRISPLD1, CRYBA1, CST4, CT55, CTNNA3, CTNS, CTSE, CTU2, CYP1A2, CYP27B1, CYP2B6, CYP2C19, CYP2C9, CYP4A11, CYRIA, DACH2, DBN1, DCLRE1C, DDX11, DDX20, DDX60L, DECR2, DEFB1, DEFB115, DEFB132, DELE1, DENND2A, DENND5A, DHTKD1, DHX40, DLG2, DMBT1, DMD, DMKN, DNAAF8, DNAH14, DNAJC10, DNAJC24, DNM1L, DNM3, DOC2B, DOCK8, DPPA2, DR1, DRICH1, DTWD2, DUSP22, DUXA, DYNC2H1, ECE2, ECHDC3, ECSIT, EDIL3, EFCAB12, EFCAB6, EHD1, EIF2AK1, EIF2AK3, EIF2S2, EIF4A3, EIF4EBP1, EMB, EMP2, EMP3, ENTPD8, EOLA1, EOLA2, EPHA3, EPHA5, ERLIN1, ESRRG, EXOC4, EZH2, FAHD2B, FAM149B1, FAM90A1, FANCD2OS, FBXW10B, FCGBP, FER1L6, FHIP2A, FOCAD, FOLH1, FOXN3, FRG1, FRMD4A, FRRS1, FSTL5, FUNDC2, GALNT2, GALT, GANC, GAPDH, GARIN2, GARIN5B, GARS1, GBA1, GBP5, GCN1, GCNT2, GCSH, GEMIN8, GLB1L2, GNA11, GOLGA6A, GOLGA6B, GPAT2, GPCPD1, GPHRB, GRAMD1C, GSTA2, GSTA5, GTF2B, GTF2H3, GYPA, GYPE, H6PD, HBD, HDHD5, HEATR5A, HEATR9, HERC2, HGF, HOXD12, HRG, HRNR, HSD17B1, HSF2BP, IARS2, IDO1, IHO1, IL17REL, IL20, IL27RA, IL40, IMMP2L, INSL6, INTS6L, IP6K2, IPO11, IQCC, ITFG2, IVNS1ABP, JADE1, KANK1, KCNC2, KCNQ2, KCNU1, KCNV1, KCTD3, KCTD7, KDM5D, KDM6B, KHDRBS2, KIAA1586, KRT6C, KRT71, LAMTOR1, LBP, LCA5L, LCN15, LENG1, LGALS9, LIG1, LILRA1, LMLN, LPIN1, LRFN5, LRP1B, LRRC37B, LRRC69, LSM1, LUC7L, LUC7L3, LYZL1, MAD1L1, MAGEA11, MAGEC3, MAP3K15, MAP4, MAP4K2, MARS1, MASP2, MASTL, MATR3, MBL2, MCL1, MCMDC2, MCPH1, MCTP1, MED20, MED4, METRNL, METTL22, METTL2B, METTL9, MGST3, MICA, MICAL2, MISO1, MKRN1, MLKL, MON1A, MORN1, MRPL15, MSRB3, MST1, MSTO1, MTFR2, MTO1, MUC16, MUC19, MUC2, MYH1, MYH4, MYO1A, MYOM2, N4BP2, NAV3, NCMAP, NDUFA5, NECAB2, NFATC2IP, NIN, NINL, NKAP, NLRP5, NMD3, NME8, NOL8, NOTCH2, NSUN7, NT5C3A, NUAK2, NUCB1, OBSCN, OCM, OPTN, OR4F15, OR4F5, ORC5, OSBPL8, OXA1L, PACRG, PARD3, PARPBP, PASK, PBXIP1, PCDH11Y, PCM1, PDCD1LG2, PDCD4, PDE4DIP, PFKP, PIBF1, PKHD1L1, PLAG1, PLEKHA5, PLIN5, PLXNB2, PNLIPRP1, PNPLA1, PNPT1, POLE, POLR2C, POMZP3, PPP1R36, PPP1R9A, PPP2R3B, PPP2R5E, PRELID2, PRIM2, PRKAG1, PRL, PROP1, PRPH, PRR32, PSCA, PSTPIP1, PTCHD3, PTER, PTK7, PTN, PTPRC, PUDP, PZP, RAB32, RAB39A, RABL2B, RAD51AP1, RBM38, RBMS3, RCBTB1, RCHY1, RDH16, REM2, RERGL, RFC2, RGL4, RGS18, RHCE, RHOT2, RILPL1, RLN2, RMDN2, RNASEH2A, ROCK1, RPAP1, RPL10, RPL21, RTTN, RXYLT1, SAMD15, SAXO4, SCGB2A1, SCN1A, SEC14L4, SEC31A, SEC61A2, SEMA3A, SEMA3D, SEMA6D, SERINC5, SERPINB4, SF3B3, SFXN3, SH3KBP1, SH3YL1, SHLD1, SHLD2, SHOC1, SI, SIGLEC11, SIK1, SIMC1, SIT1, SLC14A1, SLC25A24, SLC2A2, SLC30A10, SLC37A3, SLC38A7, SLC3A1, SLC46A2, SLC4A1, SLC4A4, SLC5A10, SLC7A10, SLC7A13, SLCO4A1, SLFN5, SMIM11, SMIM9, SMYD3, SORCS1, SPATA4, SPCS1, SPINK5, SPINT4, SPMIP6, SPMIP9, SPNS3, SPTBN5, SPTLC1, SRBD1, SRP9, SSBP2, SSX7, STS, SULF2, SUSD4, SYNE2, SYNGR1, SYT10, TAF1B, TANGO2, TASOR2, TBC1D22A, TBCEL, TBL3, TCAF1, TCTN1, TERB2, TEX101, TEX35, THADA, THSD7B, TIMM22, TINAG, TM7SF3, TMCO5A, TMEM106B, TMEM120B, TMEM135, TMEM183A, TMEM185A, TMEM222, TMEM244, TMPRSS9, TMSB15B, TMSB4Y, TMX3, TNS1, TPCN1, TPO, TRAF7, TRAIP, TRAP1, TRAT1, TRIB3, TRIM28, TRIM49, TRIM77, TRIML1, TRIML2, TRPM3, TRPM4, TRPV1, TSEN2, TSLP, TSPAN11, TSR3, TTLL6, TTN, TUBA3C, TUBA3D, TVP23B, TXNDC8, TYW1B, UBE2D2, UBE2E3, UBE3C, UCHL3, UFL1, UGT2B10, UGT2B4, UPK3A, UPRT, UQCR11, USP44, VTA1, VWA3B, VWDE, WDFY1, WDHD1, WDR36, WDR59, WDR70, WDR72, XAGE3, XK, XKR3, YPEL2, YTHDC2, YWHAB, ZAN, ZBBX, ZBTB25, ZBTB44, ZC3H12C, ZC3H14, ZFAND4, ZFAND6, ZFP37, ZFR2, ZNF160, ZNF268, ZNF286A, ZNF33B, ZNF425, ZNF517, ZNF519, ZNF546, ZNF552, ZNF557, ZNF620, ZNF692, ZNF783, ZNF785, ZNF799, ZSCAN5A, ZWILCH

Column: mmc7.xlsx-ST9B_MMRF_gCNV_allGenes-Unnamed_22
Genes (32): AR, ASTN2, ATM, CDH8, CUL5, CYBB, DICER1, EDNRB, EIF5, EZH2, F8, GRID2, HAS2, HIF1A, ITPR1, KMT2A, LRP1B, LUC7L3, NCOA1, PARD3, PKD1, PPM1A, PRMT5, SCN1A, SDHD, SEMA6D, SLC4A4, SRC, SRY, TGFB3, TTN, ZBTB16

Column: mmc7.xlsx-ST9C_Fam_gCNV_CPG_otherMMgenes-Unnamed_21; mmc7.xlsx-ST9D_Fam_gCNV_all_genes-Unnamed_21
Genes (12): ATG5, BIRC6, ELANE, MYO19, RECQL4, RPL10, STK11, TCF19, TCTN1, TRAF2, TSC2, WNK3

Column: mmc7.xlsx-ST9D_Fam_gCNV_all_genes-Unnamed_24
Genes (7): AAGAB, CHEK2, EPHB1, H1-4, MAGI1, SHANK3, ZBTB20

Column: mmc8.xlsx-TableS10-Unnamed_3
Genes (9): ANKRD26, ATM, BRCA2, CFTR, CHEK2, HFE, PEX6, POLE, POLG
